Paper: PMC8069345
Source: Rummagene, which extracts columns of genes from supplementary tables. Genes are given as human symbols even where the study used another organism, and not in the table's order.

Column: ijms-22-03937.nxml--Symbol
Caption: the success of our methodology. Furthermore, 10 potential tumor suppressor genes have diverse functions (**Table 1**)  The molecular function of 10 TSG candidatesCXCL12EFSGCKKCNQ5NFATC2PLTPPRIMA1PTH1RSH3YL1SYCE1
Genes (10): CXCL12, EFS, GCK, KCNQ5, NFATC2, PLTP, PRIMA1, PTH1R, SH3YL1, SYCE1
